Paper: PMC5764266
Source: Rummagene, which extracts columns of genes from supplementary tables. Genes are given as human symbols even where the study used another organism, and not in the table's order.

Column: pone.0190334.s008.xlsx-Supplementary_Table_2-Unnamed_0
Caption: **S3 Table**  List of ISGs differentially expressed at either D9, M3, or both time points with their mean FC and associated functions.(XLSX)  Click here for additional data file
Genes (275): MYD88, CRYM, LACTB, CCSAP, CNDP2, CHMP5, NBN, RIPK2, MYBPH, CHSY1, TRIM69, CXCR3, MED17, PRF1, GUCA2A, LGALS8, CDK1, LDLR, TCP1, CDKN2B, KCNJ2, CCR1, GBP2, GIMAP2, MKNK1, H2AC21, IRF5, PLSCR1, CALHM5, HELLS, NAPA, IFIH1, KARS1, TEX261, CBR1, SAMD9, TNFAIP6, PSMA5, HMGCS1, IGF2BP3, GFPT2, SLC11A2, TLR2, MEFV, CCL8, GPC1, PSMF1, SERPINF2, BCL2L14, CMPK2, RACGAP1, PARP10, CREM, TRIM21, RGS1, CDCA3, IFI27, CELF3, EXO1, CST7, SEMA7A, HK3, DLGAP5, RHBDL3, TIMP1, CCNO, IFI35, KLK15, CENPN, NLRC5, OAS1, CKAP2L, MLKL, KPNA2, ISG20, PSMA3, NEK2, CD86, MX2, PARP11, IFI44L, ADAMDEC1, FFAR3, SIDT1, PLEK, BARD1, KIF2C, TFEC, LYPD6B, SERPINA1, RASSF4, ALPL, DEPDC1B, OASL, CYBB, CASP4, MT4, NLRP3, CD164, MCM7, STAP1, SNX10, AIPL1, SERPINB1, CXCL11, PML, FAS, IFI16, GBP6, CLEC2B, TRIM5, C3, CXCL9, USP25, SLC35B4, PARP14, GADD45B, PTPN1, CXCL13, E2F1, UBFD1, GPR141, RIGI, UHRF1, IFIT2, CCR5, SLC31A2, MX1, IMPG1, HSPD1, C3AR1, CENPE, GIMAP8, IL6, CCNE1, HSPE1, AQP4, RBP2, IL15RA, RSAD2, APOBEC3H, EPCAM, CYRIA, S100A9, CENPF, SLFN12, IRF8, SQOR, PSMA6, CALHM6, PPID, PTTG1, SPATS2L, IFIT1, CCL3, FPR3, HK2, DRAM1, KCTD19, NAGK, PSMA4, TLR3, STBD1, LPCAT2, KMT5C, ISG15, FDCSP, SLC6A7, PIM1, CENPH, SMPDL3A, E2F8, IL18BP, FCAR, CENPA, NAIP, STX16, TMX1, P2RY6, ANXA3, CD38, SLC6A4, GZMB, KIF23, CCL28, STARD4, TLR4, THTPA, SMCHD1, PTX3, IL1B, OIP5, KNTC1, CASP1, STAT2, PRRG4, TNFSF10, CASP5, OAS2, PARP12, IRF7, E2F7, KCNK13, GCH1, H1-3, BAK1, SMC2, PSME2, EDNRB, SIGLEC9, S100A8, NR4A3, RPF2, A1CF, PSMB9, MCM10, DNAJA1, EIF2AK2, IGSF6, PSMB10, IRF9, FCGR2B, CDCA8, OGFR, KLRD1, IRF1, NDC80, SAG, NOD2, RASSF6, CSRNP1, BIK, STIL, PIK3AP1, ANKRD22, IDO1, STC2, STX11, DNPEP, H2AC14, PLAC8, STING1, DTX3L, IFIT3, CCL11, LAP3, STAT1, TRIM14, BST2, IFIT5, CLEC4A, DHRS9, TOP2A, CXCL10, HIF1A, CDKN3, HSP90AB1, CD80, HMOX1, KCTD14, TNFSF13B, NMI, SIGLEC6, FASLG, HNF4G, CD70, PMAIP1, PARP9, PSME1, CNP, KIFC1, PLK1, UPP1, PLA1A, IFNG
